Paper: PMC9696174
Source: Rummagene, which extracts columns of genes from supplementary tables. Genes are given as human symbols even where the study used another organism, and not in the table's order.

Column: metabolites-12-01095.nxml--Unnamed_0
Caption: Cytokines, growth factors, and growth-factor-binding proteins in the secretomes were classified using STRING software (**Table 1**)  Cytokines, growth factors, and growth-factor-binding proteins differently secreted by PANC-1 cells and hPECsVGFKITLGAREGLTBP3IGFBP2LTBP4FGF19TIMP1GMFBBMP1MIFIGF2TGFB2
Genes (13): AREG BMP1 FGF19 GMFB IGF2 IGFBP2 KITLG LTBP3 LTBP4 MIF TGFB2 TIMP1 VGF
